Gene lists read by software from the paper's tables and supplementary files (Rummagene). Names were converted to human gene symbols, whatever the organism studied; row order is not kept.

Genes (16): CD14, CD2, IL2, PTPRC, FAS, NCAM1, LAG3, SELL, CD27, CXCR4, CD4, CD28, CXCR3, TNF, CD8A, CCR7
Column: 41467_2025_65267_MOESM1_ESM.pdf-4-Antigen

Paper: PMC12644732
